Source: Rummagene, which extracts columns of genes from supplementary tables. Genes are given as human symbols even where the study used another organism, and not in the table's order.

Genes (12): ETS2 GFI1 SOX2 ETV4 GATA3 POU4F3 SIX1 LHX3 ATOH1 MYCN NEUROD1 HES1
Column: v1.xml-Table_1-Unnamed_0

Paper: PMC5336531
